Paper: PMC10958012
Source: Rummagene, which extracts columns of genes from supplementary tables. Genes are given as human symbols even where the study used another organism, and not in the table's order.

Column: 41598_2024_57189_MOESM2_ESM.docx-0-The_SMAD_family_genes
Genes (8): SMAD1, SMAD2, SMAD3, SMAD4, SMAD5, SMAD6, SMAD7, SMAD9
